Paper: PMC6592905 (part 2 of 5)
Source: Rummagene, which extracts columns of genes from supplementary tables. Genes are given as human symbols even where the study used another organism, and not in the table's order.

Column: 41598_2019_45047_MOESM4_ESM.xlsx-DE_gene_list-Unnamed_13
Caption: set of known genes involved in cardiogenesis and cardiomyocyte maturation, a PCA analysis (Table **S3**)  Table S3
Genes (853): AAGAB, AAR2, ABAT, ABCC5, ABCG1, ABHD17A, ABLIM1, ABLIM2, ABLIM3, ACACB, ACAD8, ACADL, ACER3, ACP2, ACTC1, ACTN4, ACTR3, ACVR1B, ADAM11, ADAMTS10, ADARB1, ADCY5, ADGRL2, ADPRHL1, ADRB2, AKAP6, ALDH1A2, ALDH9A1, ANK2, ANP32A, ANP32E, ANXA6, AP1AR, AP1M1, AP4E1, APC, APMAP, AQP1, ARB2A, ARF5, ARFIP1, ARFRP1, ARHGAP1, ARHGAP10, ARHGAP35, ARL6IP5, ARL8A, ARMCX3, ARPC4, ARPC5, ARSJ, ARSK, ARTN, ASTN2, ATAD3B, ATF6, ATG101, ATP2A2, ATP2C1, ATP5MC3, ATP6V1D, ATP6V1G2, ATXN10, AXIN2, B3GALT6, BABAM1, BACH2, BAG6, BAHD1, BCAS2, BCL2, BMPR1B, BROX, BTBD6, BTNL9, BTRC, BUB3, C2CD3, C3orf70, C7, C8orf33, C8orf82, CA10, CA12, CAAP1, CACFD1, CACNA1C, CACNA1G, CACNA2D1, CACNB1, CADM3, CADPS2, CALCOCO1, CALCRL, CAMK1D, CAMK2B, CAMTA1, CAPN6, CAPZB, CASQ1, CBX6, CCDC181, CCDC57, CCDC71L, CCDC90B, CCL2, CCNY, CCT2, CCT6B, CD109, CD164, CD1D, CDC23, CDC34, CDC7, CDCA8, CDH7, CDK17, CDK4, CDK9, CDKN2D, CELF2, CEMIP2, CENPB, CENPO, CEP41, CEP55, CFL2, CGGBP1, CHMP3, CHRAC1, CHRDL1, CHST2, CHTOP, CIRBP, CLASP1, CLCN6, CLCN7, CLEC14A, CLIC5, CLOCK, CLPTM1, CLPTM1L, CMAS, CMTR1, CNOT6, CNPPD1, CNPY4, COA3, COL16A1, COL9A1, COMMD1, COPS3, COPS8, COQ5, CORO6, CPEB2, CPNE2, CPNE5, CREB1, CREB5, CRIP2, CRMP1, CSE1L, CSPG5, CSRP1, CSTF1, CTNNB1, CTNS, CUX1, CXCL12, CXXC1, CYB5B, CYP2R1, DAPK3, DBNL, DCAF5, DCLK2, DCTN1, DCUN1D4, DDX17, DDX23, DDX42, DDX6, DENND5A, DENND6A, DES, DEXI, DHX15, DHX9, DIRAS3, DISC1, DKK3, DMWD, DNAAF9, DNAJA4, DNAJB12, DNAJC30, DNM2, DNMT1, DPH3, DPP6, DPP8, DPY19L4, DPYSL3, DRD1, DSTN, DTX3, DUT, DVL3, DYNLL2, DYNLT1, DYRK1B, E2F1, E2F2, E2F4, E2F6, EBF2, EFCAB14, EFCAB5, EFR3A, EID1, EID2, EIF1AY, EIF1B, EIF4G2, ELF2, ELK3, ENPP4, ENTPD1, ENTREP1, EPHA4, EPS8, ERBIN, ERC2, ERG, ERVK3-1, ETFRF1, ETS1, EXOC7, EYA1, EYA2, FAM168A, FAM174B, FAM217B, FAM241A, FAM43A, FAM81A, FANCL, FAR2, FARSB, FASTKD3, FBP1, FBXL17, FBXL7, FBXO3, FBXO30, FBXO31, FBXO40, FGF13, FGF16, FHL2, FIBP, FKBP1A, FLT1, FOXD1, FOXL2, FUCA2, FUS, FXYD7, FZD6, GAB1, GABRB2, GALC, GALNS, GALNT18, GALNT2, GASK1B, GDAP1, GEMIN5, GINS1, GINS3, GIT2, GJA3, GJA5, GJC2, GLI2, GMEB2, GNA11, GNA14, GNAI1, GNAO1, GNG12, GNS, GOPC, GORAB, GPAA1, GPC1, GPD1L, GPER1, GPR158, GPR183, GPRASP2, GPRIN3, GRAMD1B, GSTA4, GTF2A1, GYG1, H2BC21, HADHB, HBEGF, HBP1, HCFC2, HIC1, HLA-DQB1, HMCES, HMGA2, HMX2, HNRNPM, HNRNPUL1, HSPA1A, HTATSF1, HTR4, IDH3B, IFT52, IKBKE, IKZF2, IMP3, INO80D, INPP4B, INPP5K, INTS1, IPO8, IPO9, IRAG1, IRF2BPL, ISCA2, ISOC1, ITGA10, ITGA4, ITGA7, ITGA9, ITM2B, JAK1, JAM3, JAZF1, KCNA5, KCNE5, KCNMB1, KDM3A, KIF26B, KLC1, KLF2, KLHL13, L3MBTL4, LAMA2, LAMP2, LAS1L, LCLAT1, LEPROT, LHFPL6, LIMS2, LIN9, LIPE, LLGL1, LMBRD2, LMO1, LMO4, LOXL2, LRFN4, LRRC10, LRRC49, LRRC4C, LRRC8A, LYSMD2, LZTFL1, MACROH2A1, MAGED2, MAGT1, MAML2, MAP3K3, MAP3K7, MAP4K3, MAPK11, MAPK1IP1L, MAPK9, MAPKAP1, MAPKAPK2, MARCHF5, MARCHF7, MARK1, MARK3, MAT2A, MATN2, MAX, MBNL1, MBTPS1, MCCC1, MCL1, MCRS1, MDC1, MDGA2, MDM4, MEAF6, MED20, MED22, MED31, METTL1, MFAP3, MFF, MFN2, MFSD1, MGAT4C, MGST3, MICOS13, MLH1, MLIP, MMGT1, MMRN2, MOAP1, MORN2, MOSPD3, MPLKIP, MRFAP1, MRFAP1L1, MRPL20, MRPL28, MRPL34, MRPL9, MRRF, MSL1, MSRA, MTHFD2L, MTPN, MTUS2, MTX2, MYL6, MYOM1, MYZAP, N4BP1, NAA20, NAP1L2, NAP1L3, NAXD, NCKAP5, NCOA2, NCOA5, NDFIP1, NDN, NDUFB7, NEFL, NEK7, NFATC1, NFIA, NFIB, NFKB1, NFS1, NFU1, NFYC, NGDN, NGLY1, NME7, NOS3, NPL, NPTN, NR1H4, NRBP1, NREP, NSDHL, NSF, NSL1, NTM, NTN1, NUBP1, NUDT16L1, NUDT5, NUP188, NUP35, NUP93, NXF1, NXN, OPN3, ORMDL1, OSBPL10, OTOGL, PABPC5, PAF1, PAFAH1B1, PAK1, PAK3, PALB2, PALLD, PAPPA2, PARK7, PARP3, PATL1, PCDHB10, PCID2, PCIF1, PDCD6, PDCL, PDLIM7, PDZD2, PEA15, PEAK1, PEX11B, PEX3, PFAS, PHF20L1, PIAS1, PIAS3, PIGB, PIGG, PIGQ, PIK3C2B, PITPNA, PITPNC1, PLCB4, PLCG2, PLCL1, PLCXD3, PLD5, PLEKHG1, PLPP1, PLPP3, PLPP7, PMF1, PNKD, POC1A, POLE3, POLR2M, POR, PPARD, PPIP5K2, PPM1E, PPP1CB, PPP1R11, PPP1R12A, PPP1R13B, PPP2CA, PPP2CB, PPP2R5A, PPP4R1, PPP5C, PRDM11, PRICKLE1, PRKACB, PRKAR1A, PRKCB, PRMT6, PRPF3, PRRC2A, PRSS35, PRUNE1, PSENEN, PSMC2, PSMD1, PSMD11, PSMD13, PTCHD1, PTDSS1, PTGER3, PTGES3L, PTP4A3, PTPN23, RAB11B, RAB28, RAB5B, RAB8B, RABGAP1, RABGAP1L, RAD51C, RAE1, RAMAC, RAPGEF4, RASAL2, RASSF8, RB1, RBBP7, RBM26, RBM38, RBM5, RBX1, RC3H2, RCOR3, REC114, REC8, RELA, REPS1, REX1BD, REXO1, RFC3, RFX7, RGP1, RGS17, RGS3, RHBDD3, RIMKLB, RIMS1, RING1, RNASEH2C, RNF115, RNF139, RNF166, RNF207, RNF5, ROR2, RORB, RPA1, RPIA, RPRM, RRAGA, RSPH4A, RSPRY1, RSU1, RTL6, RTL8A, RTL8B, RTL8C, RTN4, RUFY1, RUNX1T1, RXRG, RXYLT1, RYK, RYR3, S100A4, SACK1D, SAP130, SCN3B, SDC2, SDCBP, SDR39U1, SEC14L1, SELENBP1, SEMA3A, SEMA6D, SENP7, SEPTIN2, SERAC1, SERPINI1, SEZ6L, SF1, SF3B1, SF3B4, SGCD, SGTA, SH2D3C, SH3BGRL, SH3GL3, SH3GLB2, SHE, SHISAL1, SHOX2, SKIC8, SLC1A2, SLC23A2, SLC25A12, SLC29A2, SLC2A11, SLC35A5, SLC35B1, SLC35F5, SLC38A2, SLC4A1AP, SLC5A6, SLC9A6, SLC9A9, SLCO3A1, SLF2, SLFN5, SMG7, SMIM13, SMPDL3A, SMYD2, SNAP91, SNCA, SNX4, SNX7, SOCS2, SORCS3, SOS2, SPACA6, SPG21, SPIN4, SPOCK1, SPRYD7, SPTB, SPTBN1, SRF, SRSF2, SRSF3, SRSF6, SSH2, SSPN, ST6GAL1, ST6GAL2, ST6GALNAC3, STAG2, STARD3NL, STAT6, STING1, STK25, STK36, STMN1, STRIP1, STUM, STXBP6, SUCO, SULF1, SUMO3, SUSD5, SVIL, SYNPO, SYNPO2, SYNPO2L, TACSTD2, TAF5L, TAF7, TAF9, TAF9B, TANC1, TAOK2, TBC1D13, TBC1D14, TBX18, TCEAL3, TCF21, TDRD6, TECTA, TERF2, TFRC, TGFB1I1, THAP11, THAP4, THBD, THBS4, THRB, THSD4, TIA1, TIMP2, TINF2, TLL1, TMBIM4, TMCC2, TMEM100, TMEM178A, TMEM185B, TMEM200C, TMEM230, TMEM248, TMEM255A, TMEM255B, TNKS2, TNMD, TNNC2, TOE1, TOP2B, TP53BP2, TPPP, TRAK2, TRAPPC13, TRAPPC3, TRAPPC4, TRH, TRIM11, TRIM44, TRIM63, TRIP12, TRIP4, TRIR, TSC22D3, TSG101, TSN, TSPAN6, TSPYL4, TSPYL5, TUG1, TXNDC9, TXNL1, U2AF2, UBA3, UBE2E3, UBE2QL1, UBLCP1, UBR3, UBR7, UGT8, ULK4, URM1, USP13, USP28, USP38, USP5, USP54, UTP11, VASH1, VAV3, VCAM1, VCAN, VEZF1, VMA21, VMA22, VPS13A, VPS36, VPS45, VTA1, WASHC5, WDR13, WDR90, WEE1, WIZ, WNT5B, WTAP, WWTR1, XKR4, YKT6, YTHDF3, YWHAG, ZBTB33, ZCCHC14, ZCCHC24, ZDHHC14, ZDHHC3, ZDHHC6, ZFAND3, ZFAND5, ZFP28, ZFYVE1, ZFYVE27, ZIK1, ZMPSTE24, ZNF112, ZNF134, ZNF154, ZNF22, ZNF24, ZNF316, ZNF335, ZNF362, ZNF385B, ZNF385D, ZNF446, ZNF469, ZNF521, ZNF557, ZNF738, ZNF76, ZNF77, ZNF772, ZNF776, ZNF827, ZWINT

Column: 41598_2019_45047_MOESM4_ESM.xlsx-DE_gene_list-Unnamed_16
Caption: set of known genes involved in cardiogenesis and cardiomyocyte maturation, a PCA analysis (Table **S3**)  Table S3
Genes (750): ABCB6, ACO1, ACOT13, ACTMAP, ACVR2B, ADA2, ADCK2, ADM2, AEN, AFMID, AGRN, AHCTF1, AIDA, AJM1, AKNA, AKR1A1, ALAS2, ALDH6A1, ALDH7A1, ALKBH4, ALS2CL, AMBRA1, AMN, ANKLE1, ANKRD16, ANKRD18B, AP1S3, APELA, APOC1, APOM, ARHGAP44, ARHGAP8, ARHGEF10, ARL6IP4, ARMC10, ARMC3, ARMC9, ARSL, ASB1, ASNS, ATF4, ATG9A, ATP6AP2, AUP1, AXIN1, B3GNT4, B3GNT7, BACC1, BAIAP2L1, BAIAP3, BANF1, BAZ1B, BBC3, BCKDHA, BCL3, BCL6, BCL9L, BIN1, BMP6, BRD2, BRD7, BRI3, BTF3, BUD23, C19orf33, C1orf210, C2CD2, C2orf72, C5, CAPN12, CAPRIN2, CARD10, CC2D1A, CCDC142, CCDC150, CCDC6, CCT8, CCZ1, CDC20, CDK18, CDV3, CEBPA, CEP20, CERS1, CERS5, CFAP53, CFAP91, CHDH, CHMP4A, CHST13, CHST3, CHST6, CLASRP, CLCN3, CLDN19, CLU, CLVS2, CMBL, CMTM4, CNN2, CNNM3, CNOT1, CNOT7, COA8, COG7, COL19A1, COPS6, CORO2A, COX11, COX18, CPN1, CPSF3, CREB3L2, CRIPTO, CRYBG2, CSF1, CSKMT, CSNK1A1, CSNK2A2, CTBP1, CXorf38, CYB5R2, CYP2S1, DAP, DBT, DCAF10, DCAF17, DCP1A, DDI2, DDIT3, DDRGK1, DDX11, DDX19B, DDX47, DEDD2, DEF8, DFFA, DHRSX, DHTKD1, DHX33, DIABLO, DIO3, DLG3, DLX4, DNASE2, DNHD1, DOC2A, DOCK8, DOT1L, DSG2, DUSP4, EARS2, EBPL, EEF1A1, EEF1B2, EEF1D, EEF1G, EEF2, EIF1, EIF1AX, EIF2AK4, EIF2S2, EIF3E, EIF3I, EIF4B, EIF6, ELFN2, ELL3, ELP2, EPHX2, EPS8L2, ERP29, ERRFI1, ERVH48-1, EXOSC10, EXOSC6, EXPH5, F10, F2, F7, FABP5, FADS1, FAHD2B, FAM114A1, FAM120A, FAM133B, FAM167B, FAM20C, FBXL18, FBXO17, FBXO2, FDX2, FDXR, FGA, FGD6, FGF22, FGFR3, FKBP10, FKBP2, FLNB, FN1, FNTA, FOXA3, FOXJ1, FOXK1, FRAT2, FTL, GABARAP, GADD45A, GAL3ST1, GAL3ST4, GALM, GAN, GANAB, GAPDH, GARS1, GATAD1, GATD1, GCNT4, GDF15, GDI2, GEMIN2, GFPT1, GID4, GLB1, GLDC, GLUD2, GNB5, GNG10, GNL3, GOLGA2, GPHRA, GPHRB, GPR107, GPX4, GRAMD1A, GRB7, GRPEL2, GSDMD, GYG2, HAUS7, HCFC1R1, HDAC10, HELZ2, HEMK1, HEXB, HLA-E, HNRNPA1, HNRNPA1L3, HNRNPC, HOOK3, HSD17B4, HSP90AB1, HSPA5, HSPD1, HSPE1, HTATIP2, IDH1, IFNGR2, IGBP1, IGF2BP1, ILRUN, IMPDH2, ING5, INPP5F, IRF3, IRS1, ITPKA, JADE1, JDP2, KDELR1, KDM1A, KIAA0319L, KIAA1143, KIAA1958, KIF27, KLHL27, KMT5C, KPNA6, KRAS, KRT18, KRT19, KRT8, KRTCAP3, L1TD1, LAMA1, LAMB1, LARP1B, LCAT, LGALSL, LGI2, LIAS, LIFR, LIMK1, LIMS1, LOC102724159, LPCAT1, LRATD1, LRP1, LRRC2, LRRC8E, LYPD6B, LYRM1, MAP3K4, MAPK6, MAVS, MBD4, MCEE, MED18, MEMO1, MERTK, METTL16, METTL2A, METTL8, MGAT1, MID1IP1, MIGA1, MINDY2, MIX23, MKLN1, MLEC, MOB1B, MOGS, MON1B, MORF4L1, MPG, MPHOSPH6, MPHOSPH8, MRGBP, MROH8, MRPL42, MRPL43, MRPS17, MRPS26, MTFP1, MTIF2, MTIF3, MTRFR, MTX3, MUC3A, MZT2A, MZT2B, NAA50, NACA, NACC1, NADSYN1, NDUFA13, NDUFA5, NDUFB4, NDUFC1, NDUFS5, NDUFS8, NDUFV2, NEK8, NFYA, NHEJ1, NIPSNAP1, NKAP, NME6, NMT1, NMT2, NNAT, NOL9, NOMO1, NOP56, NPFFR1, NPM1, NUB1, NUDCD2, NUDT12, NUDT2, NUMBL, NUP50, NUTF2, OGFR, OLFM2, ONECUT1, ORAI2, OSCAR, OSTC, OXTR, P2RX4, P3H3, PABPC1, PAIP1, PAIP2B, PAQR5, PARS2, PAWR, PBX2, PCYOX1, PDCD7, PDGFA, PDIA3, PDLIM2, PDP2, PECR, PGAM1, PGM3, PGRMC2, PHF20, PHF3, PIK3C2A, PIK3R2, PILRB, PKP4, PLCXD1, PLEKHB2, PLEKHG4B, PLEKHG6, PLPP5, PMM1, POLD4, POLH, POLL, POLR3D, POU2AF3, PPFIBP2, PPP1R13L, PPP4R4, PRDM15, PRDX4, PRELID1, PRELID2, PRKAG1, PRKX, PROC, PROCA1, PROM1, PRPF19, PRPF4, PRR11, PRR14L, PRSS1, PRSS27, PRSS53, PSAT1, PSMB7, PSMC1, PSMD4, PSMD8, PSME2, PSPC1, PTAR1, PTK2, PTMA, PTP4A1, PTPMT1, PUM1, PUSL1, PYCR1, QPCTL, QPRT, RAB11FIP4, RAB1B, RAB6A, RABEPK, RACK1, RAD23B, RALY, RANBP1, RAP1B, RASSF6, RBBP4, RBBP5, RBM10, RCC1, RCC2, RCN1, RFX2, RGS10, RHOF, RHOV, RMND1, RNASET2, RNF125, RNF169, RNF2, RNF215, RNPS1, RPF2, RPL10, RPL10A, RPL11, RPL12, RPL13A, RPL14, RPL15, RPL17, RPL18, RPL18A, RPL19, RPL21, RPL23, RPL23A, RPL24, RPL26, RPL26L1, RPL27, RPL27A, RPL28, RPL29, RPL3, RPL31, RPL32, RPL34, RPL35, RPL36, RPL36A, RPL36AL, RPL37, RPL38, RPL4, RPL41, RPL5, RPL6, RPL7, RPL7A, RPL7L1, RPL8, RPL9, RPLP0, RPLP1, RPLP2, RPRD1A, RPS10, RPS11, RPS12, RPS14, RPS15, RPS15A, RPS16, RPS17, RPS18, RPS19, RPS2, RPS20, RPS21, RPS23, RPS24, RPS25, RPS26, RPS27, RPS27A, RPS28, RPS3A, RPS4X, RPS4Y1, RPS6, RPS7, RPS8, RPS9, RPSA, RRP7A, RSL1D1, S100A13, S100A14, SALL2, SARNP, SARS1, SAV1, SBNO1, SBNO2, SDHC, SEC22B, SEC24A, SEC61G, SELENOT, SEMA3E, SERPINA5, SERPINE1, SERPINH1, SET, SF3A2, SF3B3, SFXN4, SH3GL1, SHLD2, SLC12A4, SLC17A9, SLC25A29, SLC25A6, SLC28A2, SLC29A3, SLC2A3, SLC31A1, SLC35B4, SLC37A4, SLC39A1, SLC39A5, SLC43A1, SLC4A4, SLC4A7, SLC7A3, SLC7A5, SLC7A8, SMARCD2, SMPD4, SMS, SNAPC4, SNRPA1, SNRPD2, SNRPD3, SNRPE, SNRPF, SNRPG, SNTB1, SNX5, SPMIP5, SPSB2, SPTBN2, SPTLC3, SPTSSB, SRGAP2C, SRP14, ST13, STARD5, STAT3, STC2, STRBP, SUMF2, SUMO1, SUMO2, SWI5, TAF1D, TAF2, TAGLN2, TAMM41, TAPT1, TARS2, TAS2R4, TBC1D2B, TBC1D31, TBCA, TBCC, TCOF1, TECR, TFAP4, TFCP2L1, THEMIS2, TIAM2, TIMCC, TKT, TLK2, TM7SF3, TMA7, TMEM115, TMEM132A, TMEM192, TMEM25, TMEM254, TMEM267, TMEM39A, TMEM9, TMF1, TMSB4X, TOMM20, TOMM7, TOX4, TP53I13, TPCN1, TPM4, TPT1, TRABD, TRAF2, TRAP1, TRIM14, TRIM24, TRIM25, TRIM27, TRIM56, TRIM6, TRIM65, TRIM71, TRIML2, TRMT10B, TRNAU1AP, TRPM7, TSPAN14, TSSK6, TTC3, TTR, TUBA1C, TUBB3, TULP3, TUNAR, TXNDC12, TYW1, TYW5, UBA52, UBE2K, UNC45A, UPK3A, UQCRB, UQCRHL, URI1, USO1, USP12, VAT1, VKORC1, VOPP1, VPS25, WDR3, WDR5, WIPF3, WTIP, XKR8, XPO7, XPOT, XTBD1, YBX1, YTHDC1, YTHDF1, YWHAZ, ZBTB16, ZDHHC18, ZDHHC9, ZFP42, ZFP82, ZKSCAN1, ZNF106, ZNF121, ZNF160, ZNF222, ZNF276, ZNF32, ZNF382, ZNF397, ZNF483, ZNF486, ZNF500, ZNF526, ZNF562, ZNF566, ZNF582, ZNF587, ZNF593, ZNF600, ZNF652, ZNF672, ZNF692, ZNF714, ZNF721, ZNF724, ZNF74, ZNF761, ZNF766, ZNF768, ZNF791, ZNF808

Column: 41598_2019_45047_MOESM4_ESM.xlsx-DE_gene_list-Unnamed_19
Caption: set of known genes involved in cardiogenesis and cardiomyocyte maturation, a PCA analysis (Table **S3**)  Table S3
Genes (1237): AAGAB, AASDH, ABCC5, ABI2, ACACB, ACAD8, ACADM, ACCS, ACSL3, ACVR1B, ACVRL1, ADAM11, ADAM23, ADAMTS19, ADAMTS3, ADAMTS8, ADARB2, ADD1, ADGRL1, AHDC1, AHI1, AK9, ALDH9A1, ALG10B, AMD1, AMT, ANAPC5, ANGEL2, ANKRD10, ANKRD46, ANP32A, ANP32E, ANXA6, AP1AR, AP1S2, AP3S2, AP4E1, APBA1, APCDD1, APOLD1, APOOL, ARB2A, ARFIP1, ARHGAP11A, ARHGAP19, ARHGEF15, ARHGEF9, ARL14EP, ARLN, ARMCX1, ARMCX3, ARMCX4, ARNT, ARSK, ARTN, ASPM, ASTN1, ATAD2B, ATAD5, ATAT1, ATF1, ATF6, ATF7IP, ATP1A2, ATP1B2, ATP5F1A, ATP5MC3, ATP6V1G2, ATP8A1, ATP9B, ATRX, ATXN10, ATXN7L3B, AUTS2, AXIN2, AZI2, B3GALNT1, B4GALT6, BABAM1, BACE2, BAG6, BAHCC1, BAHD1, BARD1, BBS2, BBS9, BCAS2, BCL11B, BCL2L11, BCL6B, BCL9, BCOR, BDH2, BEND5, BEX5, BFSP1, BLTP1, BNIP2, BNIP3L, BRD10, BRD8, BRINP1, BRINP2, BRIP1, BRWD1, BTBD17, BTNL9, BTRC, BUB1B, BUB3, C17orf75, C1QL1, C22orf39, C2CD3, C3orf18, C4orf46, C7, C9orf72, CA14, CABIN1, CACNA1G, CACNA2D2, CACNB2, CADM2, CADPS2, CALCOCO1, CALCOCO2, CALCRL, CAMK2A, CAMK2B, CAMKK1, CAMTA1, CAND2, CAPZB, CARD8, CASC3, CASD1, CASP8AP2, CBFA2T2, CBFA2T3, CBLL1, CBX2, CBX5, CBX7, CBY1, CC2D2A, CCDC154, CCDC171, CCDC181, CCDC32, CCNB3, CCNE2, CCNT2, CD109, CD1D, CD34, CD93, CDC23, CDC25C, CDC42BPA, CDC7, CDCA2, CDCA7, CDCA8, CDH5, CDK1, CDK17, CDK19, CDK4, CDK5R1, CDKL3, CDKN1B, CDKN2D, CDKN3, CELF1, CENPF, CENPK, CENPV, CEP120, CEP128, CEP192, CEP41, CEP55, CEP83, CEP97, CERS6, CFAP20, CFAP300, CFAP70, CGGBP1, CHERP, CHIC1, CHMP5, CHN1, CHRAC1, CHRDL1, CHRM3, CHTOP, CIART, CIMAP3, CIPC, CIRBP, CIT, CLASP1, CLCN6, CLCNKA, CLEC2D, CLK1, CLK4, CLOCK, CMAS, CMTR1, CMTR2, CNIH2, CNNM4, CNOT6, CNPPD1, CNRIP1, CNTN3, COA1, COG8, COL14A1, COL9A1, COMMD6, COPS3, COQ5, COQ6, COX15, COX6C, COX7A2L, CPAMD8, CPEB3, CPNE3, CPNE5, CPSF6, CRBN, CREB1, CREB3L4, CREBZF, CRIP3, CRKL, CROCC, CRPPA, CRTAP, CRTC1, CRTC3, CRYBG3, CSE1L, CSPG5, CSRNP3, CSTF1, CSTF2T, CTDSPL2, CTNNAL1, CTSF, CTSO, CXXC1, CYP2U1, CZIB, DARS1, DCAF1, DCAF11, DCAF16, DCAF5, DCAF6, DCHS1, DCTN4, DCUN1D4, DDB1, DDX17, DDX25, DDX3Y, DDX6, DEK, DENND4B, DENND5A, DENND6A, DEPDC1, DEPDC1B, DERL3, DGKH, DHX15, DHX35, DIDO1, DIRAS3, DLG2, DMAC1, DMWD, DMXL2, DNAAF2, DNMT1, DNPH1, DOCK9, DPH5, DPY19L4, DRD1, DROSHA, DSCC1, DTL, DTNBP1, DTWD1, DTWD2, DTX3, DUSP16, DUT, DVL3, DYNC2LI1, DYNLL2, DYNLT2B, DYRK1A, DZIP3, E2F1, E2F4, E2F5, E2F6, EBF3, ECSCR, EED, EEIG2, EFCAB14, EFHC2, EID1, EID2, EIF1AY, EIF4ENIF1, ELAVL1, ELAVL4, ELF2, ELMOD2, EMCN, ENG, ENOSF1, ENPP2, ENPP4, ENTPD1, EPC1, EPC2, EPDR1, EPHA4, ERG, ERI2, ERVK3-1, ESPL1, ESRRG, ETNK1, EXOC2, F8, FAM120B, FAM120C, FAM124A, FAM133A, FAM168A, FAM241A, FAM53B, FAN1, FANCA, FANCD2, FANCE, FANCG, FANCI, FANCL, FANCM, FAR1, FBF1, FBXL7, FBXO15, FBXO3, FBXO30, FBXO4, FBXO45, FBXO46, FBXO5, FBXW2, FEN1, FGF13, FGF16, FGF23, FIZ1, FLT4, FLVCR1, FN3KRP, FNTB, FOXJ3, FOXO3, FREM2, FTO, FUBP1, FUS, FUT9, FZD3, GAB1, GABARAPL2, GABPB1, GABRA3, GALC, GALNT11, GATA2, GDF11, GET1, GGCT, GIGYF1, GINS1, GINS2, GINS3, GIT2, GJA4, GJA5, GJC1, GLCCI1, GLE1, GLIS2, GMEB2, GNAO1, GNG7, GOLGA8A, GOLPH3L, GOPC, GPANK1, GPBP1, GPR27, GPR85, GPRASP1, GPRASP2, GPRASP3, GPSM2, GRAMD1B, GRIPAP1, GSE1, GSTA4, GXYLT2, H2AC6, H2BC5, H4C3, HACE1, HADH, HADHB, HAT1, HAUS3, HBP1, HCFC2, HDAC4, HDAC9, HDHD2, HENMT1, HERC5, HEXD, HFM1, HIBCH, HIF3A, HIGD2A, HIPK2, HIPK3, HJURP, HMBOX1, HMGB1, HMGB2, HMGN5, HMX1, HNRNPA0, HNRNPD, HNRNPR, HPF1, HPRT1, HSPA1A, HTATSF1, ICE2, IER3IP1, IFI27L1, IFT122, IFT52, IFT80, IFT81, IGIP, IL20RA, IMMP1L, IMP3, ING2, ING3, INO80D, IPO7, IQGAP3, IRF2BPL, IRX1, ISCA2, ISOC1, ITGA10, ITGB3BP, ITM2A, JAM3, JARID2, JRK, KANK2, KANSL1, KANSL1L, KAT2A, KAT6A, KAT6B, KATNA1, KATNAL1, KBTBD7, KCNE5, KCNJ11, KCTD7, KDM2B, KDM3A, KDM3B, KDR, KIAA1549L, KIF14, KIF15, KIF18A, KIF18B, KIF20A, KIF2C, KIF4A, KIT, KLF11, KLF12, KLHDC1, KLHDC9, KLHL13, KLHL15, KLHL3, KLHL7, KMT5B, KNL1, KNTC1, KPNA2, L3MBTL1, L3MBTL4, LAS1L, LBR, LCLAT1, LCORL, LDB2, LDHB, LGALS8, LINS1, LLGL1, LMBRD2, LMO4, LMTK1, LRFN4, LRP6, LRRC17, LRRCC1, LRRK2, LSM5, LTA4H, LUC7L2, LUC7L3, LZTFL1, MACROH2A1, MAD2L1, MAGEF1, MAGEH1, MALSU1, MAN1A2, MAP2K6, MAP3K20, MAP3K7, MAPK1IP1L, MAPKAPK2, MARCHF6, MARCHF7, MARK1, MARK3, MARS2, MAT2A, MAT2B, MAX, MB, MBIP, MBLAC2, MCCC1, MCF2L, MCM2, MCM3, MCM6, MCM7, MDC1, MDM4, MEAF6, MED21, MEF2A, METAP1D, METTL14, METTL25, METTL25B, MFF, MFSD11, MFSD2B, MICU2, MID2, MIS12, MIS18BP1, MKRN1, MLF1, MLH1, MLH3, MLLT10, MMGT1, MMRN2, MNX1, MOAP1, MOK, MPLKIP, MPP3, MRFAP1L1, MRPL45, MRPS14, MRPS27, MRRF, MSH6, MSL1, MSL2, MTARC2, MTERF2, MTFMT, MTHFD2L, MTMR1, MTMR4, MTPN, MTURN, MTUS1, MTX2, MYB, MYLIP, MYOM1, MYZAP, N4BP1, NAA16, NAF1, NALF1, NAP1L1, NAP1L2, NAP1L3, NAP1L4, NASP, NAXD, NBPF1, NBPF12, NCAPG2, NCOA2, NDC80, NDUFA1, NDUFB1, NDUFS3, NECTIN1, NEDD1, NEK1, NELL2, NFIA, NFIL3, NFS1, NFU1, NFYC, NGLY1, NHLRC2, NID1, NIF3L1, NIPSNAP2, NIPSNAP3B, NKIRAS1, NLGN4X, NME5, NOAZFP, NOS1, NOVA2, NPAS3, NPR2, NPTN, NPY5R, NR1D2, NR2C2, NRBP1, NREP, NSD2, NSF, NSL1, NSMAF, NSMCE4A, NT5C3A, NT5E, NUDT16L1, NUDT19, NUDT21, NUDT6, NUP133, NUP210, NUP35, NUP37, NUP43, NUP62CL, NUP85, NUP93, NXF1, OBI1, OGT, OIP5, OLIG3, P2RX1, PABPC5, PACRG, PAFAH1B1, PAK5, PAN2, PANK3, PAPLN, PARP1, PARP3, PBK, PBX1, PCBD2, PCBP1, PCDHB14, PCDHB16, PCDHB2, PCGF3, PCID2, PCLAF, PCMTD2, PDCD6, PDE4B, PDE6D, PDP1, PECAM1, PEX11B, PEX12, PEX7, PFAS, PFKM, PFN2, PGAP1, PGAP2, PGAP4, PHF10, PHF11, PHF6, PHOSPHO2, PHYHD1, PIAS1, PIAS2, PIAS3, PIGP, PJA1, PJA2, PKD1, PKN2, PLCB4, PLCG2, PLEKHA5, PLEKHG1, PLK4, PLP1, PLPP3, PLVAP, PMF1, PMS1, PMVK, PNISR, PNMA8A, PNMT, PNN, PNRC1, POC1A, POGZ, POLD3, POLE2, POLE3, POLI, POLR1H, POLR2M, PPIH, PPM1B, PPM1K, PPP1CB, PPP1CC, PPP1R2, PPP2R5A, PPWD1, PRDM11, PRDM16, PREPL, PRIM1, PRIMPOL, PRKAR2B, PRKCH, PRKD3, PRKRA, PRMT6, PRND, PROB1, PRPF39, PRRC2A, PRRG3, PRUNE1, PSD3, PSIP1, PSMD5, PSMG3, PTBP2, PTCD2, PTCH1, PTCHD1, PTGER3, PTGES3L, PTPRK, PTTG1, PUDP, PUM2, PURA, PURG, PWWP2A, PYGO2, PYURF, QARS1, QKI, R3HDM1, RAB11B, RAB28, RAB40B, RAB5B, RAB9B, RABGAP1, RAD17, RAD51C, RADIL, RAE1, RANBP17, RANBP2, RAPGEF4, RASSF3, RASSF5, RASSF8, RAVER2, RB1, RBAK, RBBP7, RBM12B, RBM15, RBM26, RBM27, RBM33, RBM38, RBM4B, RBM5, RBMXL1, RBPJ, RC3H2, RCCD1, RCOR3, REPS1, RFC3, RFC5, RFLNB, RFX5, RFX7, RFXAP, RGL2, RGP1, RIC3, RIMKLB, RING1, RMI1, RMI2, RMP64, RNASEH2C, RNF115, RNF130, RNF144A, RNF175, RNF44, RNF5, RNPC3, ROR2, RORA, RORB, RPA1, RPA2, RPA3, RPIA, RPL30, RPUSD2, RRAGA, RSBN1, RSBN1L, RTF1, RTKN2, RTL8A, RTL8B, RXYLT1, RYK, SAC3D1, SACK1D, SACM1L, SAMD13, SAP130, SAP30, SART3, SATB1, SAXO6, SCLT1, SCN8A, SCOC, SDCBP, SDR39U1, SELENBP1, SEMA4D, SEMA6D, SENP7, SEPTIN2, SEPTIN9, SERPINI1, SETD6, SETDB1, SF1, SF3B1, SFMBT2, SFPQ, SGO2, SGTA, SH3GL2, SH3PXD2A, SHE, SHOX2, SIAH1, SIRT1, SIX1, SKA2, SKIC8, SLC16A14, SLC18B1, SLC23A2, SLC25A36, SLC25A37, SLC29A1, SLC29A2, SLC2A4, SLC35A5, SLC35F5, SLC41A1, SLC41A3, SLC4A1AP, SLF2, SLIT1, SMAD4, SMARCA1, SMARCAD1, SMC1A, SMC2, SMC4, SMG7, SNAP47, SNAP91, SNRNP25, SNRNP70, SNX7, SOCS6, SOCS7, SORCS1, SORCS2, SORD, SOS1, SOX17, SP4, SPACA6, SPAG7, SPARCL1, SPAST, SPATA2, SPC25, SPEF2, SPG21, SPIDR, SPIN4, SPOCK1, SPOP, SRD5A1, SRF, SRRM1, SRSF2, SRSF3, SRSF6, SRSF7, SSBP2, ST6GAL1, ST8SIA4, STAG2, STIM2, STK25, STK33, STK36, STK39, STMN1, STRIP1, STX16, STX6, STXBP1, SUCO, SUGP2, SUN1, SUPT7L, SUSD5, SVBP, SYNE2, TADA1, TAF12, TAF15, TAF7, TAGLN3, TARBP1, TARDBP, TBC1D13, TBC1D4, TBL1XR1, TCERG1, TCF3, TCHP, TDRP, TECTA, TENT4B, TERF2, TET2, TGFBR3, THAP11, THAP4, THAP5, TIA1, TIAL1, TIAM1, TICRR, TIE1, TIGD7, TIMELESS, TIMM9, TINF2, TIPARP, TJAP1, TM2D1, TM2D3, TMCC2, TMEM100, TMEM107, TMEM14C, TMEM151B, TMEM170B, TMEM179, TMEM18, TMEM185B, TMEM218, TMEM230, TMEM248, TMEM255A, TMEM80, TMPO, TMSB15A, TMTC1, TMX4, TNRC6A, TOP2A, TOP2B, TOX2, TP53BP2, TPCN2, TPR, TRAPPC3, TRAPPC4, TRERF1, TRIB2, TRIM2, TRIM23, TRIM33, TRIM44, TRIM59, TRMT11, TRMT112, TRMT1L, TRO, TRPM3, TSC22D1, TSC22D3, TSLIG3B, TSPYL1, TSPYL4, TSPYL5, TSTD2, TTC14, TTC21B, TUG1, TUSC1, TZMP1, U2SURP, UBE2D3, UBE2E2, UBE2E3, UBE2H, UBE2R2, UBE3A, UBR3, UBR7, ULK2, UNG, UNK, UPRT, UQCRFS1, USP1, USP19, USP37, USP38, USP5, USP51, USP6NL, VAMP1, VAMP2, VAMP4, VCAM1, VEZF1, VIRMA, VMA21, VMA22, VPS13A, VPS45, VPS72, VSTM2L, WAC, WASHC5, WDFY3, WDR26, WDR35, WDR48, WDR76, WDR90, WEE1, WNK1, WTAP, WWTR1, XPO1, XRCC1, XRRA1, YAE1, YEATS2, YEATS4, YLPM1, YTHDF3, ZBED5, ZBED8, ZBTB14, ZBTB33, ZBTB37, ZBTB4, ZBTB41, ZBTB46, ZBTB49, ZBTB5, ZC2HC1A, ZC3H10, ZC3H14, ZC3H6, ZC3H7A, ZCCHC14, ZCCHC24, ZCCHC3, ZCWPW1, ZEB1, ZFAND3, ZFAND5, ZFP28, ZFP62, ZFYVE9, ZGRF1, ZIK1, ZKSCAN2, ZKSCAN8, ZMAT1, ZMYM1, ZMYM2, ZMYM3, ZMYND11, ZNF107, ZNF112, ZNF12, ZNF154, ZNF16, ZNF184, ZNF22, ZNF227, ZNF24, ZNF25, ZNF253, ZNF266, ZNF273, ZNF280B, ZNF280D, ZNF304, ZNF337, ZNF345, ZNF354A, ZNF362, ZNF391, ZNF419, ZNF420, ZNF429, ZNF493, ZNF501, ZNF507, ZNF516, ZNF519, ZNF521, ZNF529, ZNF548, ZNF550, ZNF557, ZNF573, ZNF623, ZNF624, ZNF677, ZNF678, ZNF682, ZNF704, ZNF711, ZNF738, ZNF76, ZNF77, ZNF772, ZNF776, ZNF780B, ZNF827, ZNF850, ZNF875, ZNF92, ZNHIT3, ZRANB2, ZSCAN30, ZWILCH, ZWINT, ZZZ3
